Gene lists read by software from the paper's tables and supplementary files (Rummagene). Names were converted to human gene symbols, whatever the organism studied; row order is not kept.

Genes (10): ITGA5 HMOX1 SNAI2 SHC1 HIF1A LMNB1 HMGA1 LIF IGFBP3 HGF
Column: fcvm-11-1475991.nxml-Table_3-Closeness

Genes (10): ITGA5 HMOX1 HGF ITGA2 ITGB3 SHC1 HIF1A HMGA2 SNAI2 IGFBP3
Column: fcvm-11-1475991.nxml-Table_3-Degree

Genes (10): SHC1 IGFBP3 HGF ITGB3 ITGA5 SNAI2 HIF1A HMOX1 LAMB1 ITGA2
Column: fcvm-11-1475991.nxml-Table_3-EPC; fcvm-11-1475991.nxml-Table_3-MNN

Genes (10): ITGA5 LAMB1 LMNB1 LIF HIF1A ITGB3 ITGA2 SNAI2 HGF SHC1
Column: fcvm-11-1475991.nxml-Table_3-MCC

Paper: PMC11521845
